Paper: PMC5634074
Gene lists read by software from the paper's tables and supplementary files (Rummagene). Names were converted to human gene symbols, whatever the organism studied; row order is not kept.

Column: CMJ-130-2273.nxml--Gene
Caption: single-nucleotide polymorphisms (SNPs), including the SNPs within the DMD and the regions flanked DMD [**Table 2**]  Haplotype analysis based on 15 SNPsGiOFD1PDHA1DMDATP6AP2ZNF81KIF4AHDAC8ABCB7ATP7APLP1COL4A6OCRLHCFC1
Genes (14): KIF4A, COL4A6, PDHA1, DMD, OFD1, GNAI1, ZNF81, ATP7A, OCRL, ATP6AP2, HDAC8, ABCB7, PLP1, HCFC1
